Paper: PMC6036497
Source: Rummagene, which extracts columns of genes from supplementary tables. Genes are given as human symbols even where the study used another organism, and not in the table's order.

Column: ol-16-02-2091.nxml--Unnamed_0
Caption: name represents the Z-score for that gene. Parameters for each gene are detailed in **Table I**  Analysis of the candidate genes with univariate and multivariate Cox regressionGeneTMEM109AHNAKBCL2L14AOC2ZNF230AGERAPOL2
Genes (7): AOC2 APOL2 TMEM109 BCL2L14 AHNAK AGER ZNF230
